Source: Rummagene, which extracts columns of genes from supplementary tables. Genes are given as human symbols even where the study used another organism, and not in the table's order.

Genes (16): CCR4, CCR6, CCR7, CD14, CD19, CD2, CD38, CD4, CD40LG, CD69, CD8A, CXCR3, FAS, KLRB1, NCAM1, SLAMF6
Column: 41467_2024_48833_MOESM8_ESM.xlsx-S5-Unnamed_1

Paper: PMC11176301
